Gene lists read by software from the paper's tables and supplementary files (Rummagene). Names were converted to human gene symbols, whatever the organism studied; row order is not kept.

Genes (26): TJP1, CDH5, PLVAP, DLAT, RACK1, PDHA1, PDK3, PGM1, PFKFB3, GPI, PGM3, ICAM2, LDHB, PFKM, ICAM1, PGK1, HK1, PGM2, SLC2A3, EZH2, DLD, TIGAR, PKM, LDHA, SLC2A1, PDK1
Column: jciinsight-11-205034-s074.pdf-9-Oligo_name

Genes (12): PDK1, LDHA, PGM3, PFKM, PFKFB3, PKM, PGK1, PGM2, TIGAR, PGM1, GPI, SLC2A1
Column: jciinsight-11-205034-s076.xlsx-Figure_2C-Unnamed_3; jciinsight-11-205034-s076.xlsx-Figure_6F-Unnamed_2; jciinsight-11-205034-s076.xlsx-Figure_6L-Unnamed_2; jciinsight-11-205034-s076.xlsx-Figure_S10D-Unnamed_1

Genes (10): MDH2, SUCLG1, SDHB, FH, OGDH, DLST, SDHC, DLD, ACO2, SDHA
Column: jciinsight-11-205034-s076.xlsx-Figure_S3-Unnamed_4

Genes (20): MDM2, RBBP7, XIAP, RING1, BTRC, BRWD1, FBXW11, TBL1XR1, ZEB2, DDB2, CHFR, RACK1, CDC20, GNB2, BMI1, SALL1, LITAF, TBL1X, FBXW7, CBL
Column: jciinsight-11-205034-s076.xlsx-Figure_S6E-Unnamed_3

Paper: PMC13596713
